Paper: PMC9218900
Source: Rummagene, which extracts columns of genes from supplementary tables. Genes are given as human symbols even where the study used another organism, and not in the table's order.

Column: fphys-13-923239.nxml--CircRNA
Genes (5): BNIP3L HIPK3 TLK1 TTC3 VMA21
